Paper: PMC6177426
Source: Rummagene, which extracts columns of genes from supplementary tables. Genes are given as human symbols even where the study used another organism, and not in the table's order.

Column: 41598_2018_Article_33408.nxml--Guide_Name
Caption: single-guide RNAs (sgRNAs) were designed using an algorithm available at http://crispr.mit.edu (August and October 20**1**)  Single-Guide RNAsG1G2G3G4G5G6G7G8
Genes (6): CLIC1, BAG6, GPANK1, PRB3, MSH5, C6orf47
